Source: Rummagene, which extracts columns of genes from supplementary tables. Genes are given as human symbols even where the study used another organism, and not in the table's order.

Genes (11): CD226 CD4 CD44 CD8A ENTPD1 EOMES HAVCR2 PTPRC PVR SLAMF6 TIGIT
Column: DataSheet_1.docx-0-Target

Paper: PMC10964479
